Paper: PMC6604213
Gene lists read by software from the paper's tables and supplementary files (Rummagene). Names were converted to human gene symbols, whatever the organism studied; row order is not kept.

Column: rcmb.2018-0385OC.nxml--Gene_Symbol; rcmb.2018-0385OC.nxml--Ensembl_ID
Caption: Author disclosures
Genes (24): INSYN2A ALOX15B ZBTB16 TSC22D3 FKBP5 KLF15 WNT2 RTKN2 VCAM1 FAM107A LRRTM2 CORO6 NKD1 GLUL PDK4 TNFRSF11B ADRA2A MOB3B SAMHD1 CRISPLD2 ITGA10 SPARCL1 SLC6A6 TSPAN8
